Paper: PMC10865766
Source: Rummagene, which extracts columns of genes from supplementary tables. Genes are given as human symbols even where the study used another organism, and not in the table's order.

Column: sj-pdf-1-pmj-10.1177_02692163231223089.pdf-1-S38
Genes (7): HTR1E, RPS28, RPS27, FAU, RPS29, RPS26, RPS25

Column: sj-pdf-1-pmj-10.1177_02692163231223089.pdf-2-S23
Genes (8): RPS13, RPS20, RPS19, RPS16, RPS17, RPS21, RPS15, RPS18
